Paper: PMC9394753
Source: Rummagene, which extracts columns of genes from supplementary tables. Genes are given as human symbols even where the study used another organism, and not in the table's order.

Column: CTM2-12-e996-s004.xlsx-Table_S3-Condition
Caption: T cells from day 5 to 7 is attenuated by the β2‐agonist treatments (Table **S1**)  TABLE S1 Two‐way ANOVA analysis in the number of infiltrating CD4+ T and CD8+ T cells from day 5 to 7TABLE S2 Two‐way ANOVA analysis in changes of cytokine levels from day 5 to 7TABLE S3 Two‐way ANOVA analysis in changes of chemokine levels from day 5 to 7  Click here for additional data file
Genes (6): CCL3 CCL11 CCL7 CCL5 CCL4 CCL2
